Paper: PMC4767686
Source: Rummagene, which extracts columns of genes from supplementary tables. Genes are given as human symbols even where the study used another organism, and not in the table's order.

Column: v1.xml-Table_2-Company_Lab
Genes (19): BARD1, BRIP1, CHEK2, EPCAM, MLH1, MRE11, MSH2, MSH6, MUTYH, NBN, PALB2, PMS2, PTEN, RAD50, RAD51C, RAD51D, SMARCA4, STK11, TP53
